Paper: PMC7191194
Source: Rummagene, which extracts columns of genes from supplementary tables. Genes are given as human symbols even where the study used another organism, and not in the table's order.

Column: MOL2-14-1045-s004.docx-0-Gene
Caption: purchased from Sangon Biotech (Shanghai, China), and the specific sequences are listed in Table **S2**  Table S2. Primer sequences used in quantitative real‐time polymerase chain reaction (qRT–PCR)  Click here for additional data file
Genes (7): BCL6, CCND2, GAPDH, GLI1, IGF1, MGP, SOCS2
